Source: Rummagene, which extracts columns of genes from supplementary tables. Genes are given as human symbols even where the study used another organism, and not in the table's order.

Genes (9): ANGPT1, ARG1, BGLAP, COL1A1, IL10, IL6, RUNX2, TNFSF11, VEGFA
Column: SMLL-21-2502033-s014.docx-0-36B4

Paper: PMC12353363
